Paper: PMC6987096
Gene lists read by software from the paper's tables and supplementary files (Rummagene). Names were converted to human gene symbols, whatever the organism studied; row order is not kept.

Column: 41598_2020_Article_57997.nxml--Gene_name
Caption: (H&E) to confirm pathologic diagnosis, and the subsequent slides for IHC analysis for StAR, HSD**3**  List of primary antibodies for immunohistochemistry analysis in this studyStARHSD3B2AromataseHSD17B1SF-1p-CREBCD41
Genes (8): PTGS2, GAPDH, VEGFA, HSD3B2, HSD17B1, CYP19A1, CYP17A1, CYP11A1
